Paper: PMC10894237 (part 14 of 23)
Gene lists read by software from the paper's tables and supplementary files (Rummagene). Names were converted to human gene symbols, whatever the organism studied; row order is not kept.

Column: 41467_2024_45902_MOESM10_ESM.xlsx-Tab3_GSEA_GMT_Gene_Set-Unnamed_194
Genes (132): BAIAP2, PFKP, BBS9, PRKCI, ADAM12, RHOT2, CDH13, THSD4, MSANTD3, JADE1, VGF, GPR137C, CDKN1A, MNAT1, FAM89A, DHCR7, LYRM9, ISG20, IL13RA1, AKAP13, LRP11, PRMT3, MSMO1, MYCN, MFSD6, CIT, GALR3, GRB7, ENDOD1, BUD23, VAV2, MAP4K1, DTNA, VANGL1, PLA2G2A, PATZ1, CKAP4, KANK3, LPXN, REEP5, DRAP1, KLHL22, ZEB2, EMX2, C1QTNF2, MAGED1, NID2, ANGPTL3, MEX3C, SLC3A2, RIT1, TRIM22, ALDH3B1, ST3GAL5, DNAJC18, RIMBP3B, PEA15, RPL13, DNMT3B, HBA2, LHX5, TAF5, GRN, GCLC, ZNF799, CARD9, DRGX, BIRC5, CDKN1C, ARHGAP24, SORBS2, ZRANB2, CDK1, MSX2, PRAMEF17, ZNF117, CDC25C, RNF6, GGA2, VARS2, TMEM186, SF3A1, FGF1, NR0B1, UTP20, CENPE, GNL3, LRRFIP2, TFAP2B, TESK1, PCYT2, CCAR1, LPL, SUPT6H, LRTM1, OXCT1, CNN1, TAP2, LHFPL6, SLC25A29, KRT79, HBG1, DEPDC1B, ARFGEF2, CDK9, DPY19L1, LRRC4C, ATP2C2, PPP1R7, LYPD6B, HACL2, INO80D, CTH, NIPA2, NFX1, TPD52, TOR3A, TBCD, MARF1, RBPMS2, SFSWAP, SERPINF1, NALCN, SLC16A3, GABPA, CLDN4, LDLRAD3, CXCL10, MRPS33, BMP2, MTF2, CDCA2

Column: 41467_2024_45902_MOESM10_ESM.xlsx-Tab3_GSEA_GMT_Gene_Set-Unnamed_195
Genes (130): SRCIN1, ALDH5A1, DNM2, SH3GL2, NPEPPS, TUSC3, FGF2, RIMS1, RPL14, DHX37, SULT1A1, RGR, VPS50, RASSF4, SGF29, NRN1, MAPK7, API5, PPTC7, MGP, MAP1B, CHGB, CYP1B1, SLC7A1, IL1RAP, MPPED2, EGLN1, VGF, TNRC6C, PTBP1, E2F4, ST6GALNAC4, PLA2G2C, PVR, TRIM45, ING3, PLAU, CEP170, GLOD4, CD22, RRP1, SIN3A, CSNK2A2, ELOF1, LNPEP, PRKCZ, PEA15, RXRB, ARID5B, GBP7, SCML1, SMARCA1, ELAPOR2, NMT2, ZP3, SLC24A4, MORC4, HDGF, LENG8, EXOSC7, LGALS3BP, CH25H, FCER1G, PRICKLE1, ME3, MAGED4, CLIC3, KRCC1, SELENOP, RFLNB, SKAP2, DRD2, PHF2, MS4A12, SIM1, LIMCH1, RRM1, DKC1, NCAN, KIFC3, MSTO1, SINHCAF, VLDLR, RCHY1, DUSP4, DNAAF1, CDC42EP1, IDH3A, PHGDH, FKBP4, SMIM29, POLR1D, CDT1, CYSTM1, BAX, SLC25A24, AURKA, PDE12, CAMK2B, RECK, ID2, DAD1, FTL, CYP11A1, DPY19L4, ZC3H12D, PRNP, MAPK6, CDCA3, CRYBA1, GINS2, INSIG1, MED17, P4HA2, GAPDH, APOL2, LY96, TUBG1, SF3A2, ZFHX4, NKX2-1, RETSAT, TUFT1, GPR137B, DHX33, CNN3, PPDPF, SUPV3L1, CFAP61, MAP7

Column: 41467_2024_45902_MOESM10_ESM.xlsx-Tab3_GSEA_GMT_Gene_Set-Unnamed_196
Genes (128): FAM124A, ANGPT1, GCG, OXR1, DNAJC15, LGR4, IRS1, COTL1, MAPT, VCL, PLA2G7, AFF2, HTATIP2, ACYP2, GOLGA7, ZC3H12A, MRPL32, MAF, NME2, MTRF1, FGF5, DNM3, FRYL, ESCO2, SS18L1, CDCA4, ELF4, RAD51, CXCL12, NET1, RHNO1, NXT1, NSMCE2, SLC2A3, PAWR, HMG20B, GSG1L, GART, POLE2, SSTR1, MLYCD, DKK1, ACSL1, HABP4, DSC3, SLC24A3, BCL3, ARRB1, TNFAIP6, TNF, VMA22, PRX, SLC27A3, DSG4, RPRM, ANKZF1, NOTCH1, PLS3, VPS16, CCDC80, MAP3K5, DHX37, EXT2, PIAS2, HOXA11, POU2F2, PECAM1, CD80, SMARCA1, GABRE, RPL36AL, DUSP1, PRAME, MARCHF6, MGP, CETN3, MLH1, PIK3CB, FKTN, TUBB4B, PDLIM5, SF3B2, MTMR4, TRABD, RTKN2, KCTD12, SLC7A11, STIP1, EHD1, JPT1, SOD1, UBE2E1, HIRA, PDE3B, FOXA2, HAUS4, NDRG1, TFIP11, PRKD1, URB1, RNF208, CCL20, MRPL23, SPIDR, PLA2G2D, RAB27A, SORCS1, SPARC, IL1RN, LGALS7, MKNK2, YWHAH, SFRP2, TGM2, PGAP3, ZNF599, SCTR, MTFP1, RAB8B, FKBP10, SLC1A1, CEBPD, PSD3, IRAG2, ZFR, HSPH1, EDC3, TSPAN33

Column: 41467_2024_45902_MOESM10_ESM.xlsx-Tab3_GSEA_GMT_Gene_Set-Unnamed_197
Genes (126): COA3, MAP1LC3B, RAD23B, ELFN2, OAF, TM4SF5, EFR3B, TRIM26, PLAGL1, MRAP2, GALNT10, MCTP2, ARHGEF7, PDGFRB, CCP110, MAP3K7, PTDSS2, ODC1, SMAD4, PURA, SMARCA1, RAB1A, SDC3, CHST11, THOP1, WARS1, TRIML2, RTN2, RGS4, PDGFB, SLC7A11, MED24, FIBCD1, SF3B3, ADAM8, SH3GL3, DHX9, NAV2, TLCD1, FAM234B, ROR1, PRG4, GLUD1, OSR2, NTN4, WBP2, STK17A, DAPP1, TLR1, YJU2B, MTNAP1, DSPP, PCBD1, CEBPZ, POP7, MTMR4, SPDEF, KCNV1, SPTLC3, LHX6, RIN3, CCNA1, RPTOR, CKAP2L, SH3RF2, DDX17, CCSER2, TSSK6, ATP4A, RETREG1, NME4, RRP15, NANOS1, ABRAXAS1, SAMD4A, MLC1, SRPX, INPP4B, PARPBP, HSPA1L, MTHFD1, SLC7A5, APMAP, HCCS, BATF3, GCM2, TSEN2, PLA2G2E, EXT1, RPS6, H1-2, ARSJ, SYT11, SRRT, PTPN22, GEMIN5, CDCA5, GDAP1, PRKD3, DDIT4, BORA, STAC3, SCG5, CHI3L2, EHD2, QKI, SLC6A1, MTCL2, SPG21, BRD2, ZNF148, MMUT, SRSF2, MRGPRX3, CENPA, ETS1, GCNT3, ISYNA1, ADCYAP1, EIF4EBP1, CLIP1, SLC35E3, ICOSLG, PPP1R11, BAIAP3, TRIOBP

Column: 41467_2024_45902_MOESM10_ESM.xlsx-Tab3_GSEA_GMT_Gene_Set-Unnamed_198
Genes (119): USP1, PEG10, PTGES2, MEIS2, ZNF281, CDK6, GUCY2D, ROR1, GDF2, TIMM10, COBL, CDCA7, EID1, S100A10, FJX1, ALAD, CHCHD4, AK3, MXRA7, UPP1, SLIT2, EPB41, CCDC137, TMEM184C, WEE1, TCN1, NOL6, H2AZ2, TRMT1L, QSOX1, MAP4K4, BNC2, PLA2G2F, ARPP21, NDUFAF1, MAPKBP1, LHX2, NEBL, SYT4, MUTYH, MEN1, NDUFB2, CALM1, QPCT, KBTBD4, GLRX, FAM149A, SMARCA1, ENAH, REC8, RNF26, EPHA7, RTL6, ITGB5, DUSP4, KRT14, RUBCNL, EDN3, GEMIN8, PPARA, ASCC3, LAPTM4A, ABCF2, KMT2E, RRP12, DIS3L, MAP2K3, CD83, CLIP1, KLF17, STK38L, SOCS4, ARHGAP6, HDAC9, DTX2, SLN, RPS10, ANXA7, PRKX, GFPT2, SLCO3A1, CENPA, TOP3A, SLC7A11, MLLT3, ITGA4, MDH1B, SMTN, SMG1, SNAP91, DIAPH1, CASK, KHNYN, NDC1, RSPO2, SCAMP4, RBPJL, SUPV3L1, SFPQ, FSD2, DNTTIP2, GNAO1, POLA1, ANKRD17, HINT3, HOXB9, MACROH2A1, PYY, LIMCH1, FASTKD2, NUP35, HR, STK39, TCF20, INKA2, BCL2L1, YKT6, SYNCRIP, CD74

Column: 41467_2024_45902_MOESM10_ESM.xlsx-Tab3_GSEA_GMT_Gene_Set-Unnamed_199
Genes (118): GFM1, PHB1, ADCY1, DDX51, GNB3, CDCA8, CUL4B, GRPEL1, MIF4GD, TIA1, FLNB, ERG28, PLEK, RASSF10, SAMD9L, AMHR2, TLK2, NOTCH2, MYBL1, RASGRP3, DIMT1, SRL, G0S2, TTC13, MSH3, MXD4, MCM5, MBOAT2, SMIM14, ITGAM, SYT7, WBP1L, CCDC144A, GIT2, NOLC1, DHRS11, PLPPR2, ADAMTS2, FOXA2, RHBDL3, DNAJB9, KLF2, EIF1AY, ZFP91, MAP7D3, NFYC, UBFD1, C2orf42, SELENBP1, CCDC149, SERPINB2, EMX2, LPAR2, BBS4, GFUS, RPS24, ATF3, FBXW8, MYB, KMT2E, SEC23IP, CYREN, NDUFA9, GFRA4, SPTBN1, TBC1D2B, CRTAC1, MAP3K5, CENPC, YWHAE, WWTR1, SRSF11, DUSP21, IL20RB, IKZF3, MRRF, FILIP1L, XYLT2, IQGAP1, PRELID1, MEGF9, KLF7, SLC7A7, SMYD1, SNAI2, PTP4A1, TIMCC, MYLIP, CNTNAP3, TUBG2, NALF2, PHF10, SLAIN2, ZIM2, EID2, SMG1, PAFAH1B1, ZHX2, RRAS, ROCK1, ZNF718, PNRC2, SUDS3, TNFAIP8, WWP2, EIF2S1, UNC5B, KCNE3, PPIL6, FBXL3, SAMD4A, ZNF326, ZFPM2, MAML3, NRP2, ZNF711, PLA2G3, EVI5

Column: 41467_2024_45902_MOESM10_ESM.xlsx-Tab3_GSEA_GMT_Gene_Set-Unnamed_200
Genes (122): TNC, LMCD1, COL18A1, PTPN2, TNFRSF1B, PEX39, SLC39A6, RAPGEF5, NSMCE1, PIK3R4, KLF6, GFRAL, L1CAM, TCF3, CENPH, HELZ, CWH43, NUS1, RNFT1, CDK14, DUX4, CDT1, ING1, SAT1, PEG3, PTPRA, NAA15, FAM161A, PLA2G4A, CRYBB2, DKC1, TLX1, CAPZA2, ZNF384, SMOX, NR2F1, PPIB, FOSL2, BCHE, THRAP3, TRIM11, HSPA2, ARTN, CRKL, CDH11, OTULINL, MYCN, PTK2B, XBP1, SIGLEC6, RBM47, DDX21, ELOVL6, TUBA1B, ANXA5, LYAR, H2BC14, TGFBI, XRN2, ABI3BP, KLHL38, MYO18B, CYRIA, RBMS3, DISP3, GLRA1, ANTXR1, TUBGCP2, SYTL2, SNAP25, TRNP1, TMED9, SEC61A1, RAB15, KLF3, COLGALT1, RARRES1, SUMF1, CHST14, CITED2, CNIH2, AGPAT3, CD36, TIMM10, KL, GGPS1, COL16A1, ACOT7, ATP6V0A1, CCSAP, PDP1, RAB29, SLC19A1, SCARA5, PHLDA3, RAB6C, MSRB2, MAP3K8, KAT2B, SRSF7, CTTN, ATP5MC1, ADSS1, ATP11B, CDH12, WRN, PCDH10, ITGB2, MELK, EIF1AX, SETD7, UNC45B, SETBP1, DHCR7, PHLDA2, MAPK1IP1L, PATL1, MKX, CDC42EP3, SACK1D, SCD, FLNC

Column: 41467_2024_45902_MOESM10_ESM.xlsx-Tab3_GSEA_GMT_Gene_Set-Unnamed_201
Genes (117): ASXL1, SERPINB8, SLC25A6, DNAJB11, BBS2, PLA2G4B, EFHD1, GNAS, GPX7, MSH2, SLC30A1, NTMT1, CDK2, MVP, MIDN, CENPU, SULT2B1, DEPDC5, HMOX1, HERC2, ANKRD27, FMOD, MYLIP, ZCCHC7, MLKL, PLXDC1, FH, RIOX2, H2AZ2, PPIA, PFKL, RNF121, PTPRJ, TEX261, KBTBD8, ADCY9, NPTX2, SFSWAP, EZH2, ALDH6A1, BRCA1, DISC1, SGPL1, PTPN5, MAN1C1, SNX11, UBE2D3, SCARF2, DOK1, JUN, LTK, S100A7, MYH9, SNRK, HIF1A, TUBGCP2, CMTM7, RBMS2, MAPK12, SLF2, MMP16, EIF1AY, TP53INP2, KYNU, TYMS, LAD1, GABARAPL2, VANGL2, CDH11, FGA, GPNMB, SLC25A15, DCBLD1, MYBPC2, PLCG2, FANCG, SCN9A, ADRB2, CPAP, AGRN, SERPINB7, CEP72, WLS, SLC6A2, GLI2, FAM167B, CCDC174, CAST, BEST1, ITM2A, ADD2, MAP4K5, NAA20, PTK6, MAPK6, LRPAP1, UBE2E1, COL1A1, ZWILCH, TAGLN, DAZAP1, CYC1, GINS2, DNAJC7, CCDC69, FABP4, GH2, ZNF638, ARMCX1, PFN1, ZNF568, NUP85, GJD2, TLCD4, MICB, OPA1, PAN2

Column: 41467_2024_45902_MOESM10_ESM.xlsx-Tab3_GSEA_GMT_Gene_Set-Unnamed_202
Genes (120): WIPF1, KLHL5, PYCR1, PRR16, DMD, RCBTB1, TBL1XR1, WDR4, JPT1, AKAP1, CENPF, TDRD1, LAMC2, SPATA2, DLL1, FOSL1, TMBIM1, G0S2, OAT, PDHX, JADE2, UBE2E1, DUOX2, PABPC1, DUXA, LSS, PMAIP1, TPH1, SNTB1, MLLT3, DNMT1, SCN3B, APOD, PLPP5, RB1, PSMC3IP, PFKFB3, TTLL1, CAST, MYO6, ZNF57, LUC7L3, GINS3, CXCR4, P2RY4, FBXW7, DLX2, PM20D2, IL17D, EIF4G3, NAA25, AADAC, MAPKAP1, RCSD1, MILR1, JAG1, CD63, SELPLG, CDK9, B3GAT3, PATZ1, DUSP14, H2AC13, U2AF1, MERTK, ZNF574, PLAAT1, GATA2, MYO1E, YPEL5, ODF2, MTREX, LMLN, P3H4, CSNK1D, CSK, TYR, LIPE, ATRN, PMPCB, ZWINT, PBX1, HOXA5, TRIB3, OR3A1, MAPRE1, ZFP91, CAVIN3, SEMA3D, PLA2G4E, KARS1, GPM6A, KRT80, DNAJC16, PTK7, CENPL, BBIP1, STMN3, REEP2, GHRH, CHST4, CCT6A, TFAM, MXD1, RAD9A, SOX13, SP1, RAB33A, CCDC59, VPS35, SNRPE, SLC30A9, FAM174B, SPC24, TSFM, MSX2, HMGCS1, TMEM116, TGFB3, CAPN7

Column: 41467_2024_45902_MOESM10_ESM.xlsx-Tab3_GSEA_GMT_Gene_Set-Unnamed_203
Genes (106): HSPA13, COPA, BAALC, PRSS35, AMIGO2, ZNF395, MYOD1, NAE1, TENT4B, BCS1L, ASMTL, ENTREP1, FBP1, ARG2, REG1A, S100B, NDUFAF3, FEM1B, SPP1, DOCK10, TENM1, UBL7, GINS4, TMCO4, NEUROG2, EXOSC5, CAPG, RAB10, ZHX2, GABBR1, EGLN3, GALNT16, PAX5, C1S, CBX6, RPS9, MELK, SPDYC, EIF5A2, GHSR, SLC35B1, KCNMA1, MASTL, CCDC78, ASCL2, HACD1, SLC25A1, WSCD1, OTUB1, VPS53, JAG2, PLA2G5, DNAJB9, SLC15A2, LAMC2, MAPRE2, CENPM, TGFBR1, NDUFS1, TRMT112, TMEM151B, LMO2, PITPNC1, RPL14, EFCAB3, TMEM52, SURF2, ENSA, UBA52, NMU, MAP3K19, POLG, PXK, BHLHE40, GPCPD1, SPAG9, UBE3B, DNTT, LRRTM2, PHACTR2, SEMA6B, AAK1, TRIM26, EEF1B2, RAP2C, TIMM13, CEL, SMTN, CBX3, MXD4, SSR3, SEMA7A, CDK15, ABHD2, EYA1, PIAS1, FOXC2, ZMYND8, CASD1, POLR3GL, DDX11, CAAP1, SLC30A5, TET2, U2AF2, CDKAL1

Column: 41467_2024_45902_MOESM10_ESM.xlsx-Tab3_GSEA_GMT_Gene_Set-Unnamed_204
Genes (104): JOSD1, MCC, CDKN2AIP, CAPN3, CHMP1B, IL6R, NALCN, BCAP31, OSMR, MSX1, SERINC3, GMPPB, CFH, EGR4, USP13, GPR6, SRXN1, MON1B, MLLT11, TMEM41A, TMEM106B, PPM1H, SEZ6L2, SPCS3, TNNI2, GALNT14, RSPO1, DGKA, PSMD12, ARHGAP19, COX7B2, ALAS1, PLAGL1, UBR7, RARS2, THUMPD2, CENATAC, PRSS38, SQSTM1, PLA2G6, RAB8A, ELL2, CYP4A11, LAMTOR1, ZNF565, USP39, CPSF1, GADD45A, HOXB9, MYOG, FOXE1, AMDHD2, TAFA5, UCHL1, MARCHF7, RAPGEF5, LNPEP, CYRIA, KLHL22, B3GALNT2, JAK1, GAPDH, PTTG1, SESN2, WDR12, PLET1, WDR74, GPAT3, CCL20, RBM3, EHD1, ZMYND11, SOX2, RELN, FAM53B, TPM3, P4HA2, TRIM35, RAD54L, FGFR4, LPAR2, CENPN, DERL1, POP5, TFF3, IL27RA, FNDC1, ZWINT, H2AC15, DNTTIP2, ACSL4, SERPINE1, VPS37C, TSGA10, ELAVL2, SLC25A11, LEF1, DHFR, MXRA8, ANXA10, RNASEH2B, RIPK1, CDKL2, BUB1B

Column: 41467_2024_45902_MOESM10_ESM.xlsx-Tab3_GSEA_GMT_Gene_Set-Unnamed_205
Genes (102): SUV39H1, PLXNA2, HAS2, EXOSC8, HOXC11, SLC16A9, CCDC86, RNH1, POU2F2, LCN2, ANXA4, RELA, HERPUD2, GSDMA, KAT6A, CDC7, PLPP4, MEX3A, STAM, ONECUT2, PPM1A, SAP30, RHOD, ELF4, RRP1B, PPP2R3B, LRRC37A, RHBDD2, VCP, ARL4C, BCL2L14, TFPI, CDKN3, COX7A1, PRPF3, NKX3-1, SSX1, SLC25A5, ELMO2, NCOA1, ZMYND8, KLF3, NASP, PLAU, LONRF1, SLC12A8, SETD7, HSPB2, RO60, RIMS1, C1S, PRR9, KRTAP1-5, PSAT1, EIF4H, TRMT61A, DLX3, FEV, CDKN1A, C5orf15, SCUBE1, FOXF1, KDM5B, PTX3, RPL39, MYL5, COL16A1, GMPS, VPS45, MARCKS, PARL, MSH2, DOP1A, ESPL1, USP32, ATP1B3, ZZZ3, CENPW, DOLK, NT5M, DDX21, MPHOSPH9, NFKBIZ, RIPK2, SH2B1, ABHD6, CFP, UBD, GJA10, RPL10, JAK3, ZNF652, MYL1, DRC8, ANKS1A, GNB1, FAM20A, ENTHD1, MCFD2, LUM, RASA4, SPTAN1

Column: 41467_2024_45902_MOESM10_ESM.xlsx-Tab3_GSEA_GMT_Gene_Set-Unnamed_206
Genes (101): DUSP14, NACC2, CD151, MYLIP, SULT1A1, FBXW2, GJA8, SACK1D, TGIF2, PEG3, IL15, MIOS, SELENOW, PIN1, RUNDC3A, SLC5A8, PARP6, SHC2, EIF3A, PGF, UNC5B, NAT10, ZNF593, CLK1, PPL, HLF, ESX1, ZFYVE16, WDR12, GLA, TPCN2, ELMOD2, SYT10, CLASP2, PLPP4, MIMS2, SLC7A2, NELL1, ELOVL5, TMEM47, VRK1, SMARCA4, PRKX, CRKL, DLX4, JARID2, RASD1, ANKH, UPF3B, SRD5A1, RNF170, LPIN1, KANK4, ZKSCAN5, MCM3, SP140L, MYO5C, PLK1, DNAJC4, MMP9, GTPBP4, SNRPD2, SLC16A2, ADAM30, CTH, JUNB, RACK1, CEP135, FOXG1, YJU2, CDR2, LPAR1, CDH18, PPM1B, SPIN1, FOXD1, AP2S1, CDKL1, DOT1L, MAGEA1, AOPEP, TSKU, GCH1, VRK2, MAPK8, RIPK3, TEX19, MYEF2, UNG, ABCA3, MRPL3, HES1, RPL4, AHCY, EMP2, BDNF, SLC38A9, CDK5RAP2, DNAI3, MOK, DENND2B

Column: 41467_2024_45902_MOESM10_ESM.xlsx-Tab3_GSEA_GMT_Gene_Set-Unnamed_207
Genes (101): ALDH7A1, COL3A1, SLC17A2, CCNA2, IL6, GGH, TFRC, RASSF9, GATAD2A, CD36, H1-1, ZNF641, GALNT11, JPH1, NLRP7, SLC2A5, EIF3B, DPYSL3, ELAC2, SIDT1, FLT1, NCAPD2, BDNF, TSLIG1, HABP4, TIMM8B, FUS, MMRN2, TRIM28, THAP2, ABCA1, RIPK4, PBRM1, BUB1B, WARS1, MYEOV, MIS12, RAD9A, SLC4A11, TSPAN4, TFDP1, NLE1, MDH2, BAIAP2, MEX3A, CAP2, GJA1, PRXL2A, PRICKLE2, EVX1, RBM17, MARCKSL1, ASXL1, FAF1, SNAPC3, FOXR2, VAMP8, WFS1, IRF9, PPP3CA, GNL3, PCMT1, LPL, GK2, ANO2, TASOR2, USH1G, LPAR2, CCR9, TRAPPC6A, KMT5B, INSM2, CHSY1, ZCCHC9, PPP1CC, CDS1, SSX3, MLYCD, DYNC2I1, USP24, REEP3, TIMELESS, LGSN, TPGS2, SLC4A1AP, RNF182, IARS1, SF1, ST3GAL4, EED, CEP152, CLDN1, BEX3, NOS1, SNRPB, SIN3A, PTPRE, MYOM1, NET1, HSPB3, ELOVL7

Column: 41467_2024_45902_MOESM10_ESM.xlsx-Tab3_GSEA_GMT_Gene_Set-Unnamed_208
Genes (100): DR1, PTGIS, CCND1, MKLN1, RAB32, MOV10, KCNH1, PPP3CB, HMGN3, MAGEA10, MRPL42, LPGAT1, EIF4A1, NPTX1, ADCK5, P2RX5, CCNB1, POLQ, KALRN, RBKS, IARS1, WDR90, SDCBP2, JAM3, CCNH, NF1, F13B, SNAP47, FUT7, SERTM1, UQCR10, DCP2, TNNT2, SLC12A4, RRBP1, INTS7, CGB7, ROCK1, SCEL, NCEH1, FOXL1, PRORP, FAM217B, SAR1B, RGL1, PPP1CC, EIF3C, BCHE, NEIL2, U2SURP, LRIF1, IL33, GKN2, FPR1, NLRP4, CEP192, MEX3D, AKAP1, ST6GAL1, HACD2, TSPAN2, MAP2, MAGEH1, EML1, NRCAM, SLC25A40, VSTM2A, POM121, TUBA1A, EMC6, GPN3, GAS2, TIMP2, SAT1, GALNT10, TYSND1, TANC2, CLIP2, RCOR3, NBL1, CHODL, PHLDA1, MYLK, RRAGD, PDS5A, CREBRF, EFCAB14, LIMA1, AARSD1, STIP1, CDT1, DBP, MDGA1, IL1RAPL1, PCP4, SCARB1, IFI6, SKIC8, SLC44A2, CA11

Column: 41467_2024_45902_MOESM10_ESM.xlsx-Tab3_GSEA_GMT_Gene_Set-Unnamed_209
Genes (105): GPS1, CCND1, NDST2, TPM4, HK2, ARL17A, MTMR7, SYNC, NAV3, TFDP2, XAB2, BCL2, DPM1, ADH4, NCOR2, SLC16A14, PPP1R3G, CLU, PPFIA1, ROCK2, ECE1, FPR3, PPP1R11, ADRA2A, RAPGEF1, DOCK6, ARHGEF40, POR, CD101, GBP1, UQCC3, TIMP2, TMEFF2, IDI1, TMEM63B, MPP2, CYP2C9, SASH1, DCTN4, ANP32B, NFIB, LRG1, FGA, CRHR2, DST, DCPH1, SSB, KBTBD8, NCLN, DOK4, TUT7, ARHGAP19, TBCEL, FAM222A, COL1A1, NHLH1, SLC25A16, FGF20, PPP3CC, RAE1, SDC4, TGIF1, EMP1, NFATC4, SOX11, NRIP1, EIF3D, AZI2, SLN, RNF38, RBM33, GFOD1, ST7, F9, MARCO, FOXD4L1, CEP350, PARM1, SACK1D, MFHAS1, NUCLEOLIN, MPHOSPH9, LRP12, CDYL, DDB2, STK17A, DSCC1, SLC6A6, GLRA1, CARD8, ZNF519, GMPR, BCLAF1, OSTM1, KLHL21, FGFR3, PTMA, PAX2, WIPI2, ORAI2, TBC1D22A, RPL26, CHST5, VDAC2, PDGFRA

Column: 41467_2024_45902_MOESM10_ESM.xlsx-Tab3_GSEA_GMT_Gene_Set-Unnamed_210
Genes (97): LAMA3, ENO2, PEX2, CMKLR2, CEBPB, SH3BGR, YKT6, DKK1, PLXNA3, SAMD4A, FABP2, CIRSR, TRIM47, MT2A, TBX1, MAMLD1, CTSB, MINDY2, RIPPLY3, BMPR2, ZNF385D, PRKAR1A, CTTN, ROR1, GTPBP10, SLC6A8, NLGN4X, PDP1, NEU1, IL1RAP, VPS8, PPP3R1, GLT6D1, EPHA4, CACNG3, RNF121, CRMP1, FAM53B, LAMB2, MS4A6A, RNF13, THSD4, ANTKMT, EDARADD, NUP205, BOD1, KCNQ2, TAGLN2, NEDD4L, HMGXB4, RCOR3, SPX, GRPEL1, LYSMD2, SCML2, LPP, IRX4, CCDC69, ATF3, PDIA6, FRMPD4, STK38L, STX16, CADM1, PPP1R7, FMNL1, EIF3F, FRY, AURKA, POLR2L, METRN, CEP44, HMGCR, PRPF38B, FOSB, FUCA2, FOXA2, IBTK, ATP2B2, IDS, IFI27, STS, SLC68A1, LRRC61, APC2, ZNF14, IDE, BAZ2A, XPO1, PRCP, MPLKIP, CCNH, CYLD, SNRNP27, SLC30A3, ZBTB35, KCNE3

Column: 41467_2024_45902_MOESM10_ESM.xlsx-Tab3_GSEA_GMT_Gene_Set-Unnamed_211
Genes (99): TEX261, LRRN1, TARP, TMEM9, NFIA, ATP2A2, MXD3, COTL1, EIF3G, C1QB, NBN, CELF2, ISL2, OGG1, CEMIP, GRWD1, NCS1, GINS2, CMPK2, TMEM131L, CEP104, DOCK9, TNFRSF10B, EDA2R, CENPA, BAG3, TEAD2, STAC3, MIB1, SLC38A1, NEXN, MINDY2, BMP4, ATP8B1, USP34, CDA, TAP1, KCNE3, LSM14A, BTBD10, ATP1B1, BZW1, PDXK, CDK5R1, FUT8, SMIM19, YY1, DEPDC1, ZCWPW1, ATMIN, TMEM213, RPAIN, ARHGAP27, RASGRF2, TCF4, SPANXB1, CEP55, SELPLG, DUS3L, C17orf78, TPGS2, INSM2, MSR1, ITK, RAPH1, MRPL27, UCK2, NFKB2, FAM149A, MOSPD1, NCAPG2, PSMB9, PRDM5, STRBP, HCFC1, MSH6, ZNFX1, PPP3R2, MICAL2, RELL1, TMEM43, UBE2E2, SENP5, CHMP1A, NNT, EIF4G2, ARHGAP15, ROR2, ID2, CCNK, GML, STX6, SLC9D1, ERN2, RRAGD, KCNE4, ENY2, FSTL3, SF3B6

Column: 41467_2024_45902_MOESM10_ESM.xlsx-Tab3_GSEA_GMT_Gene_Set-Unnamed_212
Genes (101): OSGIN2, UVRAG, ILK, GSPT1, MOCS2, BIRC3, GALNT12, DNAJC12, ZNF157, TMEM45B, ARIH2, CEP57, RPS6KA1, ZKSCAN2, C8orf82, RERG, IDO1, SLC25A29, MSI1, PRELP, NOTCH1, EPB41L1, CTSB, NDUFAB1, ATXN3, CCS, ABCD2, PITPNC1, SENP5, RAE1, TFPI, DIPK1B, TUBB2B, WWC1, DAG1, TESK2, YBX3, ARRB1, CXADR, NDUFB10, PITX2, PPP5C, NFKBIZ, SERPINB1, TUBB2A, SYNCRIP, PLD3, MITF, AK1, RBP4, GRAMD1C, FTSJ3, MCC, MZB1, PTGFR, RSPO3, RRAGD, ZBTB48, ST6GAL2, TCFL5, FAM47A, H3C4, TPBG, UROD, NF2, LUM, PEAR1, EIF3E, LYST, PTGER2, GOT1L1, SRM, EIF3H, TCF25, BEX4, SUSD5, PRAF2, EGFL6, CCNL1, DLAT, XPO5, HOXB2, ZNF581, IL10, CKS2, LATS1, MYBL2, SPANXB1, NCS1, GSR, AMD1, RASSF2, DUSP14, SELENOP, MT2A, CENPF, LRP2BP, TMEM45A, KCNK3, LMAN2, BRMS1L

Column: 41467_2024_45902_MOESM10_ESM.xlsx-Tab3_GSEA_GMT_Gene_Set-Unnamed_213
Genes (97): CEP63, KRTAP4-3, SCRIB, C5orf24, MKRN1, DUSP5, CD82, PDK2, FUT8, ZNF106, CCP110, PRKACA, SLC16A3, ADGRG7, TMEM59L, USP39, GLRX, EIF3I, POP7, SRRM4, TFAM, GTF2B, SYCP2, MTBP, NBDY, PRMT2, CIRBP, GPNMB, ACTC1, ATRX, TIMP3, NFKB1, MYO1F, MPG, CENPH, MACF1, TES, TRIM38, RNF141, FZD1, WNT10A, SET, DDHD1, KDSR, NPC1, ZC3H13, ERC1, S100A3, TUFT1, MGARP, PPP4R3A, TSEN15, GALNT7, ID3, NREP, PAPOLA, DCX, PTX3, FNDC5, DLG2, USP12, ZNF579, ISG20, SFTPD, ICAM1, CNN1, TCOF1, GALNT14, ALPK3, FAM47B, PEBP4, CCL16, EGR1, DUS3L, DIPK1C, TFAP2A, PSMA4, TP53, CD200R1L, GAS1, TRMT10A, SPSB1, SORL1, CEACAM1, LRRC10B, CEP76, RGMB, COX6B1, ATP5MG, APP, DUSP6, RNPS1, TXNRD3, TSLIG3C, TROAP, SUMO2, RPS6KA2

Column: 41467_2024_45902_MOESM10_ESM.xlsx-Tab3_GSEA_GMT_Gene_Set-Unnamed_214
Genes (99): PDIA3, SLC16A3, B4GALNT1, VEGFC, DYNC1LI1, FBXO5, WIPI2, CFAP299, LTBP4, KIFC1, NCEH1, RIMKLB, PAQR5, SNX12, ZNF207, TFAP2B, NOL11, NPEPPS, NPC2, HHAT, ATMIN, STXBP3, MASTL, PHLDB2, CYB5R1, MYBL2, SLAMF9, FAM162B, ERGIC1, TCF25, EIF3J, PECAM1, TOR1AIP1, NLRP3, NDUFV2, SLC10A4, CXCL14, MTMR14, MAGEB2, CCT2, GADD45B, PLAT, MAGEC2, TLE3, KIF20A, RALA, RLN2, SERPINE1, HJURP, MAPK8IP3, TMPRSS2, IL1RAPL1, LARP7, NEXN, MED25, MMP14, SYNJ2, TCP1, LTB, MYPN, SLC16A10, CYP26A1, CSNK2B, ELL2, CEP85, PRKACB, MAN1A1, ARRB1, PRDM1, AADAC, TEX13A, TMEM160, GFPT1, GPR139, TLCD1, SSX2IP, CREM, GTF2H1, CPAP, FAM89A, SYTL2, CD46, ALDH1A3, VIPR2, FZD2, CNN2, FGF1, CCL20, FAM47C, PRMT7, PLPPR1, EIF4E2, YBX1, SVIL, GRN, SERPINA12, PPP1R14B, SLC47A1, RPS6KA3

Column: 41467_2024_45902_MOESM10_ESM.xlsx-Tab3_GSEA_GMT_Gene_Set-Unnamed_215
Genes (96): KIAA1217, NDC80, ACSM3, MID1, EFNB1, H2AC18, STAG3, FAM135A, CYP4F3, IL24, CAPS, ATF7IP2, RIPK4, TMEM135, EIF2B4, GLUL, CAST, MBNL1, ATP1A3, SLC15A2, SOWAHC, TM7SF2, CEP97, GARIN4, NCF1, G0S2, PARK7, P2RX5, TIPIN, CENPL, CRMP1, GTF2H2C, NEK9, PRDX5, DYNLL2, RUNX2, CSAG2, LEPROT, PDCD2, MSH6, UACA, RPS6KA5, CIT, PRKACG, PEX2, RTN4IP1, SH2B3, ARL8B, GPR148, NCOA3, LAMA5, MT1A, DIRAS3, NR0B1, SERINC5, DUSP6, TFIP11, SYT2, CD82, TMBIM1, MAN2A1, FARP1, SCD5, SASH1, NSMCE4A, NT5E, ASAH1, INHBE, ADAMTS12, ERLIN1, PNISR, CNP, MAPK9, NME1, PFKFB4, CEP41, BMP1, SWAP70, RIMS4, CHRFAM7A, NIBAN1, NAV1, SPANXC, CXCL3, CFL2, RCN1, MOB2, NOL4, CCT3, MTMR3, TMSB4X, SFN, BAMBI, PITX2, SNX21, ZNF814

Column: 41467_2024_45902_MOESM10_ESM.xlsx-Tab3_GSEA_GMT_Gene_Set-Unnamed_216
Genes (97): RFK, EPHA5, STEAP3, FYCO1, MS4A7, GTF2H4, ZC3H11A, VASH1, TOM1L2, FTL, RNF141, ANAPC11, SOCS3, NABP1, EIF2B3, NCOA1, GABRA2, ENO1, KRT10, GOLM1, PSORS1C1, TUBB6, IFITM1, PGBD4, TEX13B, ZNF804A, ZNF503, LOXL1, NAP1L3, FNBP1, EXT1, VAMP4, LDB1, TMEM165, MT1M, NRTN, TMEM87A, FARP2, MARCHF1, BDP1, UFM1, ERN1, SLC18A1, CTSC, NOB1, RPS6KB2, DNAH2, PELI2, CCT4, BCL2L1, CFDP1, MYO1C, TTC27, GFUS, MTREX, SURF1, POLDIP3, SLC16A9, ATF5, CENPM, SIK1, JCAD, WEE1, PRKCA, AMOTL1, TMPO, PSEN1, STMN3, FZD1, NAALAD2, CUL5, WIPI2, CYRIA, NRCAM, GPR151, PID1, DNAAF5, NUAK1, EMP2, GARIN3, DRC11, NUDT21, NOLC1, MOCS2, MTHFD2L, CTSS, DARS1, MTR, TNFAIP2, TSG101, TAC1, SLC6A15, DYNLT3, PBX4, MAP3K15, LGALSL, TET1

Column: 41467_2024_45902_MOESM10_ESM.xlsx-Tab3_GSEA_GMT_Gene_Set-Unnamed_217
Genes (94): GTF3A, TRIM28, RDM1, DCTN5, SLC7A11, IGFBP5, CENPN, CACNA1G, SINHCAF, NUP93, CHAF1A, FASN, PPARGC1B, ORMDL1, GASK1B, TMSB15B, PHTF2, NUDT17, STRA6, RNF144B, IMMP1L, GABRE, E2F3, COL9A3, ZSWIM2, NMU, CCT5, PTPRQ, CP, CSDC2, MYCBP2, PRELID1, ADSL, RUSF1, MFAP2, NRN1, STX16, LAMTOR4, ECI2, PGK1, ICE2, TAF13, HDAC4, HIPK1, MPHOSPH8, MAP3K3, ZFP36, RPS6KC1, SLC26A4, GARIN6, ACTA1, KIT, TNFAIP2, EIF2B2, BAIAP2L1, GAR1, CHORDC1, CRYZL1, NOC3L, OR8A1, KLHDC3, PIK3CA, KLF6, NOP16, TNFRSF12A, BCAN, HSPA9, RNLS, ABCC5, E2F1, PARP1, PELI1, CDCA7, RNPS1, SNX18, GPR152, F11R, CDC50B, HLA-DRA, PRDM4, DAP3, PRKCB, MBNL1, H2BC3, BCL2, SNRPA, LSMEM1, KHDRBS3, AFG2B, SPOCK3, PRSS35, MED23, VDR, NELL1

Column: 41467_2024_45902_MOESM10_ESM.xlsx-Tab3_GSEA_GMT_Gene_Set-Unnamed_218
Genes (99): NOL10, VPS36, MAP3K20, CBS, LRFN5, SLC36A4, TNFRSF19, CCT6A, LRIG3, PCSK1N, PSMB8, MYCBP2, CAV2, ZFP36L2, SLC30A3, PLPP6, CIP2A, IMPACT, RAB23, RGS2, DACT1, GPR26, CEP15, POMGNT1, GCNT1, FAHD1, NRTN, KYAT3, CD200, MMP9, ATN1, RADX, TOP1MT, STMN2, FANCI, ATP2B1, CLCN5, CTSA, FLRT3, KLHL13, SEMA3C, MARCHF1, DTNA, SPATS2L, MELTF, TSPAN31, NDUFAF1, SNX9, CENPO, STXBP6, QKI, MPP7, HMGB1, GABRQ, TSPAN13, CASQ1, COBLL1, LRP8, DDOST, RPIA, UTP15, TNFSF9, GADD45A, KCNG2, SCN2A, NCF2, TOPORS, SEMA6B, PIGM, PDLIM2, CHAF1B, BMP4, PRRX2, EIF2B5, PRKCG, CNR1, RYK, TUBA1C, DHFR, KLHL27, CLIC2, TENM2, NRG4, ITK, SNRPB2, SLC52A2, SPATA31A7, ARHGAP26, FAXC, E2F7, TGFBR2, POLQ, ITGB3, GTF3C1, CCBE1, ALDOC, MYO1C, ASMTL, RNF215

Column: 41467_2024_45902_MOESM10_ESM.xlsx-Tab3_GSEA_GMT_Gene_Set-Unnamed_219
Genes (100): KMO, POLA1, CLU, FOXJ3, TUBB, DNAJC18, FAXDC2, NXT2, SET, CENPV, TPM1, SCD, MRPL23, PIP4K2A, HMGA1, MTARC2, CCR1, STXBP6, ABTB2, N4BP2, RAD51AP1, MELTF, FAM111A, SPCS3, PARP8, DNM3, TSC22D3, NUDT11, ZNF8, PIP5K1B, RAD21, RHOU, PDK4, CD248, GALNTL6, VPS8, HAUS1, THBS4, MGST2, CTSV, BCL10, PNMA8B, EN2, ATF4, C1QBP, TLX1, IDS, CSNK1E, BFAR, EBP, ZEB2, PGAM5, CCND1, GATA5, MAML2, ABCA13, FGFR3, CHCHD4, BCAM, RAD54B, EPCAM, SLC36A3, SPTLC1, GAGE5, MAF, HRAS, CCT7, TNFAIP3, NDRG2, L1CAM, MEGF9, SEMA3C, NDUFS8, PLEKHJ1, ORAI2, NT5E, MTHFD2, SGK1, SDK1, ADAMTS5, NID1, GPR31, GSTA2, NGF, PELI1, NOLC1, TPM2, TNFRSF25, CPQ, GALNT10, EFCAB14, CHAC2, EIF2S2, GTF3C2, ALKBH7, IL1B, DARS1, SYTL3, PRKX, SPATA31D1

Column: 41467_2024_45902_MOESM10_ESM.xlsx-Tab3_GSEA_GMT_Gene_Set-Unnamed_220
Genes (99): SPC25, ZNF37A, EIF4EBP2, ABCA12, N4BP2L2, DCLRE1C, TXNRD1, FCRL4, FBL, H2AC11, ELOVL6, GPR32, EEF1E1, DLK1, ERG28, ZNF644, SRPRA, TOMM34, DPYSL3, KRT17, MDC1, USP10, SOCS3, RASSF4, SEC62, TUBB1, MS4A1, DUSP1, MAPKAP1, CD28, RTL8C, TPPP3, PARK7, RALBP1, ZNF71, R3HDM2, NOP14, FRMD3, GTF3C5, CENPI, CCT8, BCL10, TBC1D3G, NRG2, F2R, GSE1, H2AC17, HSPB3, CTTN, BOK, PDE3B, CEP135, ACOT9, SAGE1, STAG1, PTPN5, NTN4, SUSD2, TP53I11, MGAT4B, ENTPD4, CARD9, SOX11, LDAF1, ORAI3, TRAFD1, ARHGAP42, FBXL16, SLC4A5, RRM2, GALNT13, TPST1, CHEK1, RBM3, ZNF266, DOCK10, SELENOP, COL6A1, SGK2, HACD4, NAP1L5, POLR2L, OAT, ABCA5, RBBP8, RPL14, ACE2, GRAP, CAPG, ALKBH2, IL1B, PEG10, MTCH1, KLF3, PLIN2, B3GNT9, ARLN, NEGR1, APBB2

Column: 41467_2024_45902_MOESM10_ESM.xlsx-Tab3_GSEA_GMT_Gene_Set-Unnamed_221
Genes (97): PHLDB2, ARHGAP30, TRIB1, SGO2, CEP152, EYA2, ARSB, GTPBP4, CHERP, SOX12, PTPN7, SC5D, GPR45, CPNE7, SS18, RASGRF1, EMP1, DPEP3, SUCLG2, SENP7, SUSD5, MGAT4B, MEOX1, NEURL1B, SHH, SART3, MRI1, DHRS2, TMEM121, SEC11C, DHX9, TSR1, ARHGDIB, NLRC3, SERF1A, CETN2, AVL9, LBR, HOXB6, CEBPD, POU3F1, FEZF1, AVEN, NOP2, OSR2, MSTN, SNX21, COL4A4, MMAA, OLFML2B, SGK3, TREX1, WDFY3, SLC5A4, NPY, TRIM22, SLC39A8, MEIS2, NR3C1, MRTO4, PIP4K2A, GALNT5, TRAPPC12, CD2BP2, S100A6, GALNT14, CEP131, FRG2B, PNP, NAA10, RRAD, MCM10, FBL, TRIOBP, KLHL24, CFI, MAST1, FBXL7, RTL8A, TMF1, KIAA1614, TMEM94, SRP9, TRIP6, KPNA3, FGF6, MDN1, FLRT2, AHCTF1, EFHD2, DNER, LMNB2, ELFN2, MMP28, APP, TUFM, YAP1

Column: 41467_2024_45902_MOESM10_ESM.xlsx-Tab3_GSEA_GMT_Gene_Set-Unnamed_222
Genes (94): KRT7, RPL23, NEUROG3, SKAP1, FKBP15, OLIG2, TNFRSF10B, FBXO7, H2AC20, AK2, RETREG1, FBXL5, IER5, MEIS2, ZNF703, C1orf226, ITPKB, PLSCR1, GUK1, XPNPEP1, LRCH2, TOP3A, DPP3, LMBRD2, CUX1, C1QTNF3, CEP55, TSPAN6, AFG3L2, IRS1, PAPSS2, RAC1, PRMT6, U2AF1, MBD4, NAB1, SS18L1, DUSP1, L3MBTL3, WNT10A, SERF1B, DGKD, GALNT6, MX1, BCAP31, VEGFA, ACO2, TENM2, FEZF2, BRCA2, SLC7A11, TUBB, EFNA3, GPR52, VPS11, SLC6A13, FCRLA, SLC25A46, CDKN1A, CDC20, POGLUT1, NPM3, TSSK3, BTG1, KDM7A, LCP1, SYT11, DCUN1D5, MED13L, IRF2BPL, C6, CRIP2, EFNA5, ZNF654, PRKCQ, CHMP2A, WTAP, POLR1G, BST2, ZDHHC7, PMP22, RASGRP3, GPT2, PLK2, TPP1, NFATC4, CSF2, TRIM29, PINX1, ANKRD28, PTPRR, IL3RA, MGAT4A, SLC1A5

Column: 41467_2024_45902_MOESM10_ESM.xlsx-Tab3_GSEA_GMT_Gene_Set-Unnamed_223
Genes (98): CAPNS1, H2AC11, HSPA9, UNKL, HARS1, TNFSF9, PWP2, PAFAH1B1, ELK3, MAN2A1, GPR78, TTC21A, FCRLA, LIN28B, HSPA1B, KIF18B, POFUT3, LMCD1, ALDOC, PHF3, CDAN1, TNFRSF21, BIRC5, E2F1, RAC1, SERP1, EIF5B, GAS6, ZCCHC8, EBP, FRMD6, SLC25A40, ATP8A2, NINJ1, NRF1, STC1, TRIO, NCOA2, MCM2, EOMES, KLHDC10, PSMB6, POLR1B, GLA, U2AF2, BNIP3L, FFAR1, SKIC3, AKT3, RBM24, MYCN, MMD, SPON2, HAUS6, LAMB3, LPXN, PDGFD, PON2, SSBP4, CLN5, LGALS3, CENPA, TAGLN, SMTNL1, MCM4, CMTM6, SYTL1, LRRC20, EGLN1, PBXIP1, RPS19BP1, ACYP1, GHR, ALPK2, FILIP1L, PFKM, SMG1, UBE2E1, VIPR2, MEF2D, LDLR, GSR, FADS3, SHISA2, UBE2L6, NCOA1, ZC2HC1A, TXNIP, TMEM132E, MALL, RIC3, CEP78, SQSTM1, HSPA12A, CHMP3, TMEM47, MTAP, PLXDC2

Column: 41467_2024_45902_MOESM10_ESM.xlsx-Tab3_GSEA_GMT_Gene_Set-Unnamed_224
Genes (97): GPR31, VRK3, MYL6B, TTLL3, ZCCHC14, GLS, MARCHF8, FGD4, ECI2, PCSK6, HAUS1, RAC2, STMN3, SERINC3, TSC22D3, PLIN4, NFATC2IP, CHMP4B, SERPINE2, SNCA, CGB5, GLCCI1, MEGF9, RPAP3, NEXN, SLC25A4, CDKN1A, FBXW11, PID1, PLEKHA8, RGS20, IER5, UPRT, DPH2, PCDH18, CHST11, LRP1B, DDX10, ELOVL6, FAM53C, NRM, DHX35, ANKRD30B, TAGLN, LAPTM5, TNKS, SESN2, MMD, RGS9, NSMAF, SLC38A10, RUBCN, SPCS2, EHD4, PORCN, SIRPA, CES1, PAIP1, NKD1, HSPH1, MAP9, AP3M1, SNRPC, RCBTB2, TRIM2, ENAH, AURKA, KALRN, GBP1, NTN1, MYBL1, SETX, CCR2, FGF3, FRMD3, NCOR1, METRN, TSPAN9, GNA13, CCNE2, PTGER3, GPRC6A, TPM1, IMPACT, RRM2, DUSP1, IRF4, MKRN3, FAM168B, SPRY2, SNRK, USP11, SLC7A5, TOMM40L, KHSRP, RHOT1, CDC123

Column: 41467_2024_45902_MOESM10_ESM.xlsx-Tab3_GSEA_GMT_Gene_Set-Unnamed_225
Genes (95): PARP1, KAT6A, CDC27, TST, HAUS5, IFIT1, ARID5B, TCF4, ARB2A, DENND1B, SQOR, SPIC, MICALL2, PTDSS1, CHMP6, SKIC8, ADRA1A, TNFSF10, NAE1, ARMC1, GBP4, LBH, APBB1, CDC16, PAK3, GJD2, GCNT2, LRIT3, AMN, WDR77, MAL2, SLC46A3, NSMAF, TNPO2, ANK1, GCLC, BAZ2B, EIF5, COL4A1, LMOD1, SNRNP70, SET, USP39, EIF2S2, LMNB2, KCNN1, POU2F1, LRRN1, TEK, CEP55, CREBZF, MMP15, RHOJ, SLITRK1, SGK1, PLPP1, RAC3, ERRFI1, TCF7L1, TAFA4, ZC3H12C, SLC38A2, TSPAN7, COL15A1, PARD6A, UTP25, EMG1, HSPA2, SOCS2, POC1B, SFXN3, DYNLL1, EIF2B3, NCOR2, ATG4D, ZNF397, ARHGEF2, SYBU, FGF13, MR1, SLC2A4, VKORC1L1, RAB35, PDCD4, CHAF1A, VCAN, FGF4, MRPL39, SRPK1, GLT8D1, GPX5, VANGL2, C14orf93, NKG7, FCGR2A

Column: 41467_2024_45902_MOESM10_ESM.xlsx-Tab3_GSEA_GMT_Gene_Set-Unnamed_226
Genes (88): TSTD1, TATDN1, RDX, GMPR, USP48, PDP1, NRP1, ACRBP, MAF, ADAMTS12, USP15, ZNF30, RGMA, PTH2, FGB, CHKB, SRPK2, SERPINB6, IGFBP7, CHAF1B, SPINK2, TCHP, MRPS24, FGF6, DOCK9, ANKRD29, PPIB, E2F4, CCND2, ASXL1, RNF207, GLO1, RIC1, SETD4, RXYLT1, NEK2, GCNT1, ITGB5, FAM174A, MINDY2, ZDHHC21, EIF2S1, WWP2, GPX6, LDB2, CDC20, CHORDC1, KIF4A, ABTB2, ABHD17A, TTC17, VEGFA, FGF8, BHLHE40, TNFRSF12A, MATN3, PGM2L1, SLC25A43, PARP1, H2AC20, TP53, HNRNPA1, FMN1, SLC16A3, PID1, PEX3, NDC80, MAGEA12, HCFC1, CCR6, HMGA2, RAF1, NLRC4, TAPBP, ASB13, PPM1E, SKA2, EPG5, NSMCE4A, RIMS2, FGF1, CCN4, ZNF503, TNPO1, TFDP1, TOM1, RPTN, KCNN3

Column: 41467_2024_45902_MOESM10_ESM.xlsx-Tab3_GSEA_GMT_Gene_Set-Unnamed_227
Genes (91): DTNA, ERH, CHEK1, PCDH18, SARNP, PCK2, COL6A2, ALOX5, TOP3B, AGBL5, HLA-DPB1, NTN1, SPON2, CDC42EP5, ETV5, PSIP1, FN3K, RAP1A, HYLS1, BAG2, PHLDA1, NIPSNAP3B, VAMP8, MALL, GHRHR, PIM1, NTN4, SZRD1, INHBE, PAX2, LOXL2, SEMA3C, KLHDC9, GAL3ST1, COG1, STK10, LEF1, CDC23, DPYSL2, KIAA0930, GDF5, SYK, RB1, MPO, TBX1, GAL3ST3, NDE1, NRIP1, PRKG1, GRM4, HDAC3, S1PR4, HRK, NDUFB2, TPX2, MCPH1, CHST6, EIF3B, CPB1, NMNAT2, TUFT1, CAMLG, ARHGAP20, CHTF8, FIGLA, RIPK3, UBAC2, MAP9, PPIH, TGM1, RACK1, MAP4, HOMER3, SPTBN2, TOGARAM2, MSRB1, CYTIP, GLOD4, KRT35, MYCL, GSTP1, KL, POLR1C, NUDT5, XRCC5, SGPL1, PNO1, SLC6A9, VEGFB, CYSRT1, SPC24
